Paper: PMC4627508
Gene lists read by software from the paper's tables and supplementary files (Rummagene). Names were converted to human gene symbols, whatever the organism studied; row order is not kept.

Column: NIHMS64133-supplement-1.docx-4-Candidate_Gene
Caption: frequency (MAF) >5%, averaging 0.5%, and higher at sites with MAF <5%, averaging ~2% (**Supplementary Table 1**)
Genes (11): ABCA1, APOB, GCKR, HSD11B1, LDLR, LPL, MAP3K1, OSBPL7, SORT1, TG, TTC39B

Column: NIHMS64133-supplement-1.docx-7-Candidate_Gene
Caption: frequency (MAF) >5%, averaging 0.5%, and higher at sites with MAF <5%, averaging ~2% (**Supplementary Table 1**)
Genes (10): APOA5, APOE, CETP, CILP2, HBB, LIPC, LPL, PCSK9, SORT1, TGIF1

Column: NIHMS64133-supplement-1.docx-8-Candidate_Gene
Caption: frequency (MAF) >5%, averaging 0.5%, and higher at sites with MAF <5%, averaging ~2% (**Supplementary Table 1**)
Genes (13): ABO, ACKR1, ADIPOQ, APOE, CADM3, CCR2, CR1, CRP, HBB, HNF1A, IL6R, PDGFRL, RHCE

Column: NIHMS64133-supplement-1.docx-13-Nearest_Gene
Caption: frequency (MAF) >5%, averaging 0.5%, and higher at sites with MAF <5%, averaging ~2% (**Supplementary Table 1**)
Genes (12): ABO, ACKR1, ADIPOQ, APOE, CADM3, CCR2, CR1, CRP, HNF1A, IL6R, OR52A5, SCARB1

Column: NIHMS64133-supplement-1.docx-14-Candidate_gene
Caption: frequency (MAF) >5%, averaging 0.5%, and higher at sites with MAF <5%, averaging ~2% (**Supplementary Table 1**)
Genes (12): APOA5, APOE, CETP, CILP2, HBB, HSD11B1, LIPC, LPL, PCSK9, SORT1, TG, TGIF1

Column: NIHMS64133-supplement-1.docx-15-Candidate_gene
Caption: frequency (MAF) >5%, averaging 0.5%, and higher at sites with MAF <5%, averaging ~2% (**Supplementary Table 1**)
Genes (15): ABO, ACKR1, ADIPOQ, APOE, CADM3, CCL2, CCR2, CR1, CRP, ESR1, HBB, HNF1A, IL6, IL6R, PDGFRL
